Paper: PMC6367253
Gene lists read by software from the paper's tables and supplementary files (Rummagene). Names were converted to human gene symbols, whatever the organism studied; row order is not kept.

Column: fimmu-10-00124.nxml--Gene_name
Caption: to controls (data not shown). The 15 most strongly up-regulated genes are shown in **Table 2**  Fifteen most strongly up-regulated genes in chicken spleens in response to LPS treatment as determined by RNA-seq analysisIL4I1AVDPTX3ATF3TNFRSF6BANGPTL4ARSIST6GALNAC2LHX1CA9SLCO4C1GCH1IL13RA2GVIN1OASL
Genes (13): IL13RA2, ANGPTL4, CA9, OASL, ARSI, PTX3, TNFRSF6B, ST6GALNAC2, ATF3, IL4I1, SLCO4C1, GCH1, LHX1
